Paper: PMC12425994
Source: Rummagene, which extracts columns of genes from supplementary tables. Genes are given as human symbols even where the study used another organism, and not in the table's order.

Column: fphar-16-1636451.nxml-TABLE_3-Gene
Genes (5): CDKAL1 CYP3A4 PTPRC ABCB1 CYP3A5

Column: Table2.xlsx-Hoja1-Gene
Genes (338): PRKAG2 MYO1H STK11 OR10P1 MMP2 PPARA LPA MTRF1L EHF EPHX2 SLC17A4 PARP11 ADH1C PTPRC CELSR2 ESR1 FDPS ADORA2A ABCC9 MCPH1 ARID5B ADRB2 OPRM1 RAPGEF5 CYP24A1 ARG1 FCN2 RGS17 NALCN SCAP NRG1 IL21R TXNDC11 SLC19A1 TNFRSF11A CHAT CSK CALCA SLC29A1 ABCA1 ITPA CHRNB3 CYP2E1 BDKRB2 CHRNA3 NUCB2 FPGS CARD16 CYP51A1 SLCO1C1 TPMT PKD1L2 ATP1A2 CYP2C19 ALDH2 CYP3A7 CHRNA5 SLC6A3 CDKAL1 SLC26A9 NEDD4L ST13 ERICH3 CYP2B6 ERBB2 CYP1A2 SLCO1B1 GLDC ADH7 GSTP1 CHUK SLC22A3 HNF4A SERPINE1 ADO HTR3A TSPAN16 CRHR2 PPARD IFNAR1 NPAS3 CACNA1H CACNA1A PRPF31 CES1 SLCO1A2 CD69 CDH13 ABCC5 NUP107 MTHFR SLC47A1 GRIN2B CCND1 PCDHB8 GLP1R POR RRP1B CFAP44 FMO5 PCSK9 DUSP1 LAMB3 BCHE SLC39A14 VKORC1 CALU CCL2 NBEA NR1I2 CHRNA4 SRP19 GAL SORCS2 IL4R GSTA1 HEMK2 MIEF2 IL13 CACNA1C ABCC4 CHRM2 CTNNA3 SH2B3 ZHX2 INSR OPRK1 XRCC1 ZNF697 ASS1 SLC47A2 PGAP6 CNTN4 ADCY1 PLCE1 CYP3A4 SLC6A4 FCGR2A WBP2NL ADAMTSL2 CRHR1 PTPRN2 CLNK DLG2 SNU13 SLC6A2 IFNL3 CYP2C18 FAM177A1 SPTA1 LYN GRM3 GREM2 PRKAB2 SLC29A4 APOE PRDM16 UGT2B7 RNF8 ZNF385D PPA2 NPC1L1 UGT2B10 TLR2 GRIK4 TCF20 BRINP3 GSK3B FMO2 OXT KCNMA1 SLCO1B3 UGT2B15 PARP14 TYMS HFE KLB CPA6 GRK5 NR1I3 CHRNA7 SLC22A1 C11orf65 TNFAIP3 EPM2A EPHX1 LPP GABRB1 COMT CHST13 CDA NRP1 TRPV1 GRID2 TSPAN5 TGFB1 KCNJ11 SLC2A2 IL18 ABCG2 MTRR CBR1 ADH1B ITGAL DOCK6 CDH4 ANKK1 GRK4 CYP19A1 STN1 NUDT15 SKOR2 CHRNB4 VEGFA IL6 TBX2 CYP2C9 PRKAA1 AS3MT DDHD1 ABCC2 CYP1A1 RGS4 ADCY2 TNF REEP5 MAPK1 DCK TUT7 AGT SKIC3 TREML4 ABCC3 PON2 GADL1 DRD2 CYP2A6 CYP3A5 DHFR IFNG ADRA2A FOXA3 IL17A CHST3 NOS1AP TCF7L2 ILF3 ATP7B TPH2 FCER2 SEPTIN3 ZMAT4 TOMM40 CYP2D6 RXRA BDNF TLR4 BST1 SLC14A2 CFTR CYP4F2 GLCCI1 AMPD1 MMP9 SHMT1 CALM1 PADI4 FHIT MAML3 INVS ALDH1A2 APOA1 CACNA1I PDE3A ACY3 PDE4B VEGFC STX4 PCDHB6 TNFRSF1B GRAMD1B TJP1 MTR ADRB1 ENG XRCC4 SORT1 FKBP5 ERCC1 CETP CSMD1 CLEC16A ERBB3 CYP3A43 PRKCA PDE4D PLAGL1 ABCB1 TRAF1 CASP1 ADA SNX9 PSMA4 SLC10A1 SP1 RHOA CRH MACROD2 KCNQ1 KDR VDR SPINK5 ATP10A PEBP4 CYP4F11 ALPL APOC1 FCGR3A KLF4 PTPRD PRKG1 PSORS1C1 CYP2C8 TEX10 EOMES BMP5 SLC16A7 DRD1 ADH1A NEDD4 NR3C1 TSPYL1 ARG2 DRD3 ANO2 PLCB1 GAPVD1 EYA4

Column: Table3.xlsx-PLQ_predominance-Gene
Genes (14): PRDM16 CDKAL1 CRHR2 CYP3A5 CHRM2 ABCB1 SLCO1B1 TEX10 ABCA1 SLC2A2 IFNL3 ERCC1 OPRM1 CYP3A4

Column: Table3.xlsx-European_predominance-Gene
Genes (26): ABCB1 PRKCA BDNF SLC16A7 VDR COMT NPC1L1 SLC39A14 CD69 CYP19A1 ADH7 SP1 PRKAG2 PTPRC TNF TREML4 PPARD CASP1 TNFRSF1B TXNDC11 MTR CDH13 CLNK CYP3A5 DUSP1 CSMD1

Column: Table1.xlsx-Variant_Annotations-Gene
Genes (762): EHF CYP19A1 FMO1 DIO1 PTGS1 PARP14 ADCY1 DGKH SLC22A5 LYN ERCC5 ERBB2 CORO7 DOCK6 FOXP3 PEBP4 DRD4 GLP1R UGT2B10 ADRA2A TCF20 EOMES AQP9 SULT1C3 NEDD4L IFNB1 NRP1 KCNS1 XRCC1 MAPT RFK MACROD2 MAPK1 RXRA BCL11A IFNG CBR1 CRHR2 PSMD14 C2 MYO1H IL7R TOP2A NOS1AP TF INSR RASGRP2 CHST3 CHST13 TAGAP MAPK14 IL21R NALCN CHIC2 SLC22A3 WBP2NL ATP1A2 ALDH3A2 HRH1 CHRNA10 SPATS2L SRP19 CTNNA3 BMP5 XRCC3 SLC18A2 NRXN1 GGH CFH F5 ALDH2 PRKAB2 EGF ALDH1L1 CYP24A1 STRBP TMEM205 SORT1 DPYD IL1B CLEC16A ADRB1 GRM6 SP1 SENP3 TLN1 BRINP3 GRIN2B CCT3 GRIK4 NEDD4 HTR3D SLC6A2 RELN GPX1 KLF4 SLC22A4 CYP27B1 ERICH3 HINT1 CDH23 PRPF31 PPARD EPHX1 GIPR HTR4 MDM2 BST1 NRG1 AKT1 CYP2E1 CSMD3 BRD2 TOMM40 HRH4 CRCP ETFDH DDRGK1 FAM178B GAPVD1 SEPTIN3 RET RGS5 BCR DBH UGT1A8 CYP3A43 FKBP5 CYP1A2 CALCRL IL17A GLA ESYT2 ICA1 CHRNA5 CD40LG SLC47A1 SLCO1C1 ADRA1B OPCML SCN1A OPRM1 MIEF2 GSTA1 HES6 CERS6 SMAD7 ARG1 ADH1B RAD18 ZNF211 WFS1 UGT2B7 DTNBP1 C11orf65 ANGPT1 CACNA1A NFKB1 NFKBIA LRP1B PPA2 HEMK2 ERBB3 CYP11B2 PRDM1 SCN4A PTCHD1 GRK5 CMPK1 CREB1 FCGR2A CHRNA2 IL17F CYP2A6 KDR DRD2 TBX2 DUSP1 PLCB1 ERCC1 NPHS1 HNF4A TLR4 ADRB2 CARD16 ERCC6L2 DDC ASTN2 XPC ANKFN1 TCF7L2 ZNF536 CNR1 ADH1C ADORA3 IFNAR1 OPRK1 FAT1 SLIT1 ELP5 HTR1A SNX9 CALM1 NR1D1 UGT1A7 PHACTR1 FGF2 RORA PER3 PLAGL1 ABCB5 CRHR1 CDA ADCY2 SLC1A2 EGLN3 SOD2 STX4 GRIK3 NCMAP HTRA1 IL1A CCND1 ILKAP LPP IRS1 REV3L MCPH1 RGL4 HTR2A PDIA2 ERCC2 BCL2L11 KLB NAV2 ADGRL3 STMN2 SUGCT TLR7 ADCK1 PDYN MSH3 VEGFA GCH1 MAP3K14 TNFRSF1B BLK EXO1 ATM CYP3A7 PER2 CES2 ABCG1 MYT1L OSMR LECT2 DAPK1 AGT PSORS1C1 TNFAIP3 REL HNF1A ADH1A PTGS2 MOV10 CSK TPH1 ADH7 CYP2C9 PRF1 SLC28A2 KCNMA1 ARHGAP12 NQO1 TSPAN5 CELSR2 ARID5B IL12B PTPRC EPM2A TGFB1 PTPRM CACNA1I ZNF697 TH HTR2C XRCC4 CMTM8 EYA4 STN1 PON1 MEF2D FLT3 NFIB EPAS1 FMO5 FMO3 AGTR1 NQO2 PURA INVS RAD51 HMGB1 NBEA AQP2 ANGPT2 FCER2 OR2B11 KCNK3 VKORC1 PRKAA1 CYP1B1 SLCO1A2 CYP2B6 CHRM2 FAM177A1 PARP11 PDZK1 RNF8 HTR6 SKIC3 ATF3 TMCC1 SPOPL ANKK1 APOC1 PDE3A TRIB2 ARG2 PRKCQ EGLN2 CFTR GSK3B ABCA2 PTGFR CES1 SOD3 SNAP25 POR NEIL1 G6PD CAPZA1 F2 OPRL1 ANO2 PDE4D XIRP2 GABRE SLC10A1 SLC2A2 CYP4A11 CSMD2 GABRB1 FMO2 SNU13 SLC29A4 AOX1 FOXA3 PTPRD ADA ESR1 SLC44A3 SCN2A UGT1A4 CACNG2 MTRF1L MTCL1 IL6 CYP2D6 MTR CXCL8 NTRK2 PROCR PON2 IL6R XDH NR3C1 TPH2 SLC7A5 EPHX2 RPE CPA6 UNC13A ABL1 WRN UGT1A3 FCGR3A SKOR2 STAT6 SPTA1 ATF2 PKD2 DRD3 DIAPH3 SLCO3A1 CDKAL1 CCDC12 KCNQ1 ZHX2 NOS3 ANO3 AHRR NAMPT RAPGEF5 TRAF1 ZDHHC7 FCER1A CYP2C18 DLG2 FGF5 LPA IL1RN TMEFF2 CRH PKD1L2 ABCC9 CYP4F11 RFPL4B CHUK HTR3A DEAF1 P2RY12 RXRG KCNT1 APOH GADL1 GAD2 P2RX7 GREM2 VDR KANSL1 MTHFR TRAF3IP2 ITGAL CPPED1 AMPD1 NPAS3 CYP3A4 ATIC SLC16A7 GFRA2 FCN2 EGFR ILF3 SCN9A SCARB1 IL4R LPIN1 GSTT1 NUDT15 IL2 OR10P1 GRID2 CNTNAP2 GNB3 ERCC4 GALNT17 SLC22A2 CACNB2 ITPA GAL LRIG3 FYN IL18 CYP2C8 PDLIM5 SLCO2B1 CALCA REPS1 SERPINF1 HTR3C CHRNA3 ABCC5 PPARA SERPINE1 NR1I3 HLA-C YBX1 CAPN10 TJP1 ABCC8 ABCG2 CCL21 SKIC2 LATS2 MECP2 P2RY1 CFI CTRB1 CALCR CHRNB3 STAT4 FLT1 LEP ADAMTSL2 OXT IMPDH2 RRP1B ADORA2A EBF1 AMHR2 TNF CD28 ALDH1A2 REEP5 GRAMD1B PLCE1 GABRD PCDHB8 TRIB3 SLCO1B3 NBAS ABCC1 CALU ADD1 HTR3E HRH3 ARSA SPINK5 CNTN5 GAD1 HFE ABCC3 DDHD1 CDH13 BDNF ATP7B MMP2 IL10 CYP51A1 LTA STK11 PIK3CA MTHFD1 FPGS SORCS2 HMGB2 SLC22A6 HTT MMP16 BARD1 CHRNA4 CYP3A5 MSH2 TRPV1 ABCB6 GATA4 FLT4 KCNJ11 PGAP6 DLG5 GRK4 PPP3R1 OPRD1 BMAL1 F11 PIGM NPC1L1 SLC39A14 KRAS ADO PRDM16 GALNT14 HTR1B GGCX CAP2 ZNF804A SPSB2 TXNDC11 PDGFRA SH2B3 UGT1A1 TSPAN16 TUT7 DRD1 CRY1 ABCC2 LAMB3 POU2F2 SLC2A9 CHRNA7 CHAT TLR2 INHBA VEGFC CHURC1 CYP4F2 GLCCI1 ALPL SLC47A2 CHRNA6 CFB GRIN3A CETP MIA3 LPL TPMT STIP1 LRP1 ATP10A RGS17 SLC22A16 ABCB11 PCSK9 ST13 PCK1 MAOA FBXL17 APOE SLCO1B1 MTRR PTEN GIMAP6 UGT2B15 PSMA4 BDKRB2 RAMP1 TYMS SLC30A8 COMT FZD4 ARHGEF28 MAML3 ABCC4 PADI4 TACR1 UMPS SLC14A2 CYP2C19 ABCG5 RHOA IL2RA ZNF385D FEN1 PRKCE GABRQ UGGT2 SLC5A7 F7 HCN1 TBL1XR1 SLC26A9 TREML4 CHRNB2 FHIT RRP7A DOP1B NUP107 C1QTNF7 FSHR ACHE AGAP1 PTPN2 SLC28A1 CCL2 PDE4B SLC29A1 SH3BP2 CASP1 CDH4 CTLA4 ITGB3 IFNL3 IL2RB SULT1C4 CACNA1C TEX10 GABRA3 OGG1 AFAP1L1 MMP9 HS3ST4 PRKAG2 IMPA2 SLC22A12 FARP2 AS3MT CNTN4 NTNG1 FDPS FBXO21 SLC19A1 UGT1A9 PRKCA HMGCR PCDHB6 CLOCK PLEKHN1 ZNF134 PTPN22 SLC17A1 ZNF565 PRKG1 GRIN3B SLC17A4 PPARGC1A ABCA1 DISP1 RGS4 DIO2 CD40 SLC5A2 CHRNB4 CSMD1 MPZ GSTA5 MAOB GRM7 PYROXD2 SLC22A11 TSPYL1 CYP1A1 ABCB1 UGT1A6 GRIA1 SHMT1 NR1I2 MTMR12 KCNA3 TNFRSF11A RND1 PTPRN2 GSTP1 KIF6 CD69 ZMAT4 CFAP44 MOBP SLC22A1 CACNA1H APOC3 IL13 GLDC IL17RA GLRB DHFR TRPV3 TRPM8 ASS1 CNKSR3 ARRB2 AIDA BAD APOA1 HTR3B GRM3 DCK ARMS2 KCNJ6 CLNK TET2 SLC6A3 LEPR BCHE SCAP SLC6A4 FXR2 ACY3 IL3 ENG NUCB2 RYR1
